Paper: PMC13612799
Gene lists read by software from the paper's tables and supplementary files (Rummagene). Names were converted to human gene symbols, whatever the organism studied; row order is not kept.

Column: 12687_2026_948_MOESM1_ESM.docx-0-Gene
Genes (35): SLC38A8, USB1, WRAP53, HPS3, RET, LYST, PARN, SNAI2, KITLG, TYRP1, RAB27A, DKC1, TINF2, DTNBP1, HPS1, BLOC1S3, TYR, SLC45A2, NHP2, HPS5, FRMD7, EDNRB, GNAI3, RTEL1, CLCN7, HPS4, TERT, SOX10, GPR143, ACD, CTC1, SLC24A5, HPS6, LRMDA, AP3B1
